Source: Rummagene, which extracts columns of genes from supplementary tables. Genes are given as human symbols even where the study used another organism, and not in the table's order.

Genes (6): RPS24, RPS25, RPS26, RPS27, RPS28, RPS29
Column: 12529_2024_10305_MOESM2_ESM.pdf-2-S30

Genes (5): RPS17, RPS18, RPS19, RPS20, RPS21
Column: 12529_2024_10305_MOESM2_ESM.pdf-3-S23

Paper: PMC11588932
